Paper: PMC10895040
Source: Rummagene, which extracts columns of genes from supplementary tables. Genes are given as human symbols even where the study used another organism, and not in the table's order.

Column: Table_1.XLSX-Table_S8_-_mapped_genes-Table_S8_Positional_mapped_genes_of_110_IVs_for_pairs_of_microbial_features_and_MM_with_significant_P_value_in_two-sample_MR
Genes (72): FTMT ADAMTS12 RPS26 RDH5 CEP112 PTPRG GLYCTK CMC2 WDPCP FAM13C RORA ERBB3 DOCK1 SEMA3G CHRM5 PRDM16 MTTP RAB5B DCAKD GRK3 OR13F1 AKR1C2 KCNH5 ADAMTS8 TNNC1 TLR9 CENPN NMT1 IQCJ TRMT10A AVEN RXFP3 ADIPOQ WDR82 SUOX ATMIN PMEL C4orf17 PHYHIPL RIMS3 KHDRBS2 MKLN1 TWF2 FARS2 DNM1 TMEM132D EMC7 SGSM1 PPM1M BCL2L14 PGBD4 DST AKR1C3 DNAH1 CHRNA4 PCSK1 RUNX1 IKZF4 TBC1D5 SLC45A2 ARHGAP18 SLC38A1 PLCD3 CDK14 SMARCAD1 CDK2 AUTS2 C4orf54 SATB1 PPM1H ZNF423 DNAI3

Column: Table_1.XLSX-Table_S8_-_mapped_genes-Unnamed_2
Genes (72): MKLN1 TRMT10A IQCJ-SCHIP1 RORA PTPRG ADAMTS8 IQCJ MTTP PGBD4 DNM1 CHRNA4 WDR82 NMT1 BCL2L14 TBC1D5 SLC38A1 EMC7 TLR9 DNAI3 ARHGAP18 FARS2 CENPN CHRM5 ZNF423 SMARCAD1 GRK3 DNAH1 RXFP3 PRDM16 AKR1C3 PHYHIPL SUOX PCSK1 IKZF4 DST SGSM1 CDK14 DCAKD SATB1 SEMA3G RIMS3 OR13F1 ATMIN DOCK1 ERBB3 KCNH5 PPM1H PMEL TNNC1 AVEN PLCD3 WDPCP GLYCTK CMC2 RUNX1 RAB5B FAM13C CDK2 RDH5 KHDRBS2 ADAMTS12 C4orf17 PPM1M AUTS2 FTMT CEP112 RPS26 AKR1C2 ADIPOQ TMEM132D SLC45A2 TWF2

Column: Table_1.XLSX-Table_S9-_Hub_genes-Unnamed_1; Table_1.XLSX-Table_S11-_GO_enrichment-Unnamed_8; Table_1.XLSX-Table_12-_PheWAS_results-Table_S12_PheWAS_results_of_hub_genes
Genes (10): AUTS2 RUNX1 RPS26 CDK2 RAB5B RORA ERBB3 PMEL SUOX IKZF4
